Paper: PMC11452211 (part 9 of 9)
Source: Rummagene, which extracts columns of genes from supplementary tables. Genes are given as human symbols even where the study used another organism, and not in the table's order.

Column: 41467_2024_52826_MOESM4_ESM.xlsx-S11-Unnamed_528
Genes (5): PLAUR S100A4 KLF2 CEACAM1 SLC16A3

Column: 41467_2024_52826_MOESM4_ESM.xlsx-S11-Unnamed_535
Genes (5): PDIA3 SPCS2 PSME2 HSPA5 SLC3A2

Column: 41467_2024_52826_MOESM4_ESM.xlsx-S11-Unnamed_536
Genes (5): CALR SLC3A2 PDIA3 HSPA5 DNAJC3

Column: 41467_2024_52826_MOESM4_ESM.xlsx-S11-Unnamed_537
Genes (7): TMEM59 LGALS3BP ITM2B PDIA3 SLC3A2 HSPA5 APLP2

Column: 41467_2024_52826_MOESM4_ESM.xlsx-S11-Unnamed_544
Genes (5): LGALS3BP CTSD TMEM176B TMEM176A S100A10

Column: 41467_2024_52826_MOESM4_ESM.xlsx-S11-Unnamed_595
Genes (9): PSMA4 PDIA3 PSME2 GSTO1 PRDX1 PGK1 PSMA3 EIF4A1 PRDX2

Column: 41467_2024_52826_MOESM4_ESM.xlsx-S11-Unnamed_596
Genes (9): PDIA3 HERPUD1 SDF2L1 CALR MLEC TXNDC15 SEC61G CRELD2 RRBP1

Column: 41467_2024_52826_MOESM4_ESM.xlsx-S11-Unnamed_601
Genes (5): CRIP1 LGALS3 TMSB4X S100A11 CKB

Column: 41467_2024_52826_MOESM4_ESM.xlsx-S11-Unnamed_603
Genes (5): ZYX ACTN1 NAMPT GNG12 CLIC4

Column: 41467_2024_52826_MOESM4_ESM.xlsx-S11-Unnamed_604
Genes (7): PSMB8 PSMB9 IFITM3 LAP3 TAP1 CD74 IFI35

Column: 41467_2024_52826_MOESM4_ESM.xlsx-S11-Unnamed_607
Genes (9): COX7B ATP5MK ATOX1 NEDD8 OST4 NDUFB8 SEC61G COPS9 COX17

Column: 41467_2024_52826_MOESM4_ESM.xlsx-S11-Unnamed_611
Genes (7): CST3 GATM RASSF4 RAMP1 IFITM3 ITM2C CD9

Column: 41467_2024_52826_MOESM4_ESM.xlsx-S11-Unnamed_618
Genes (8): PBX1 CD36 ACTN1 GSN CD9 PLEK TMSB4X CKB

Column: 41467_2024_52826_MOESM4_ESM.xlsx-S11-Unnamed_619
Genes (6): CD52 PLAC8 GLIPR1 CD74 ITM2C RAB32

Column: 41467_2024_52826_MOESM4_ESM.xlsx-S11-Unnamed_625
Genes (43): CKS2 UBE2S PLK1 AURKB BIRC5 CENPW CDCA3 CDK1 TOP2A AURKA MKI67 MAD2L1 KIF23 NUF2 CCNA2 HMGB2 CENPE KIF20B PBK CDKN3 STMN1 CDCA8 UBE2C DLGAP5 SMC4 ASPM CCNB2 CKS1B TPX2 NUSAP1 ZWINT TUBA1B ECT2 CKAP2 KIF2C HMMR TACC3 CDC20 CCNB1 CENPF CENPA KNSTRN PRC1

Column: 41467_2024_52826_MOESM4_ESM.xlsx-S11-Unnamed_626
Genes (43): GINS2 DUT GMNN USP1 CHAF1A FEN1 RRM2 DNAJC9 HMGB2 MCM5 SLBP MCM2 CDCA5 ZWINT PCNA RFC4 CLSPN MCM3 RNASEH2A CENPK MAD2L1 RRM1 PSMC3IP CDK1 MCM6 MCM7 TYMS RAD51AP1 UHRF1 CENPM DHFR ATAD2 DNMT1 ASF1B CDC6 HELLS RFC2 TK1 CDC45 ORC6 CDCA4 MCM4 MYBL2

Column: 41467_2024_52826_MOESM4_ESM.xlsx-S11-Unnamed_627
Genes (41): ATP5MC1 SNRPB HMGB2 NME1 HSPE1 STMN1 NAA38 H2AZ1 SNRPE ERH TYMS SNRPD1 ANAPC11 HNRNPA2B1 YBX1 LSM4 TK1 ANP32B TUBA1B RANBP1 MIF HSPD1 ATP5MC3 CKS1B SLC25A5 RAN UQCRQ COX8A H2AZ2 MCM7 HMGN2 TPI1 PCNA DUT SIVA1 SLIRP SNRPD3 SRSF7 SNRPF HMGB1 COX5A

Column: 41467_2024_52826_MOESM4_ESM.xlsx-S11-Unnamed_628
Genes (25): GOLGA4 PCM1 ROCK2 SUZ12 ARGLU1 MSH6 SMARCA5 SMCHD1 H1-5 SMC1A ATAD2 H2AC20 PAXBP1 ATAD5 MT-ND6 SMC5 RIF1 PHF3 H1-4 CEP350 SLK CLINT1 PTPN11 BAZ1B RANBP2

Column: 41467_2024_52826_MOESM4_ESM.xlsx-S11-Unnamed_629
Genes (18): KLF4 CXCL2 IER3 KLF6 ID2 HSPA1A ATF3 CDKN1A ID1 HSPH1 CCNL1 FOSB DUSP1 MCL1 FOS ZFP36 JUN PMAIP1

Column: 41467_2024_52826_MOESM4_ESM.xlsx-S11-Unnamed_630
Genes (10): ALDOA LGALS3 LDHA S100A10 NDRG1 FAM162A PFKP ENO1 WSB1 VIM

Column: 41467_2024_52826_MOESM4_ESM.xlsx-S11-Unnamed_631
Genes (12): CEBPB CEBPG XBP1 PSAT1 PHGDH HSPA9 HSPA5 MTHFD2 OSER1 ATF4 ATF3 SHMT2

Column: 41467_2024_52826_MOESM4_ESM.xlsx-S11-Unnamed_632
Genes (34): PDHA1 PRMT1 SSB EIF4A3 PRDX1 ILF2 MDH1 CCNB1 SPCS2 PRDX2 PDIA3 PSMB3 PSMC4 EIF4A1 NDUFS2 PSMB6 CCT8 PSMA3 IMPDH2 SSBP1 ANXA1 CDC123 NDUFA9 HSPA5 PSMD13 TUBB4B PSMA4 SNRPB2 CCT7 PCMT1 MRPL13 RTCB GSTO1 PSMC2

Column: 41467_2024_52826_MOESM4_ESM.xlsx-S11-Unnamed_633
Genes (28): LMAN1 ATF4 SLC35B1 HYOU1 CRELD2 PDIA6 MLEC FKBP2 TMED9 RPN2 PPIB KDELR2 HSPA5 CKAP4 SEC61G SEC63 PRDX4 MANF SDF2L1 PDIA3 HSP90B1 CALR OSTC DNAJB11 DNAJC3 MYDGF LMAN2 RRBP1

Column: 41467_2024_52826_MOESM4_ESM.xlsx-S11-Unnamed_634
Genes (23): LGALS3BP GGH PDIA3 CTSA PPIB PRDX4 APLP2 PDIA6 LAMP1 LAMP2 TM9SF2 GRN HSP90B1 DDOST LMAN2 RPN2 LRPAP1 PSAP APP EPRS1 CTSL ATP6AP2 HSPA5

Column: 41467_2024_52826_MOESM4_ESM.xlsx-S11-Unnamed_635
Genes (10): FBL EXOSC5 PAICS SRM MRPL45 IMPDH2 APEX1 NME1 PPP1R14B TKT

Column: 41467_2024_52826_MOESM4_ESM.xlsx-S11-Unnamed_637
Genes (8): ITGB1 VIM CDKN1A LGALS1 FLNA FN1 TGFBI EMP3

Column: 41467_2024_52826_MOESM4_ESM.xlsx-S11-Unnamed_638
Genes (14): FLNA ANXA1 LGALS3 LGALS1 S100A6 MYADM EMP3 TAGLN2 ANXA2 STMN1 PLP2 VIM S100A10 KLF6

Column: 41467_2024_52826_MOESM4_ESM.xlsx-S11-Unnamed_639
Genes (6): CCL2 HOPX ASS1 IFITM1 SDCBP GLUL

Column: 41467_2024_52826_MOESM4_ESM.xlsx-S11-Unnamed_640
Genes (11): LYST GNG12 ANXA2 ANXA1 CLIC4 VIM CAMK2D VCL ZYX NAMPT CD44

Column: 41467_2024_52826_MOESM4_ESM.xlsx-S11-Unnamed_641
Genes (6): IFITM1 BST2 IFITM3 SOD2 PLSCR1 PSMB9

Column: 41467_2024_52826_MOESM4_ESM.xlsx-S11-Unnamed_642
Genes (8): LGALS1 S100A10 LGALS3BP IFITM3 ANXA1 IFITM2 C3 CTSD

Column: 41467_2024_52826_MOESM4_ESM.xlsx-S11-Unnamed_643
Genes (6): S100A9 SLPI ANXA1 FABP5 S100A8 LCN2

Column: 41467_2024_52826_MOESM4_ESM.xlsx-S11-Unnamed_644
Genes (34): MRPL12 PAICS ODC1 NUCLEOLIN PA2G4 NOLC1 RANBP1 PRMT1 MRTO4 ATP5MC1 FABP5 DCTPP1 TIMM13 SLIRP SRM RAN LDHA HSPE1 PPA1 CYCS SNRPD1 NIFK TOMM40 FKBP4 HSPD1 NME1 ENO1 EIF4EBP1 EBNA1BP2 NOP58 EIF5A CCT2 NHP2 C1QBP

Column: 41467_2024_52826_MOESM4_ESM.xlsx-S11-Unnamed_645
Genes (32): NDUFB4 ROMO1 COPS9 SNRPF OST4 COX7B ATOX1 PET100 APRT NDUFC1 NDUFA12 NDUFA1 SEC61G NHP2 NDUFS6 COA3 NDUFS5 NME1 NDUFAB1 ATP5MC1 ATP5MF NDUFB8 LGALS1 NEDD8 COX6B1 TIMM8B ATP5MK NDUFB2 TMEM258 PSMB3 UQCR10 SLIRP

Column: 41467_2024_52826_MOESM4_ESM.xlsx-S11-Unnamed_646
Genes (8): NAMPT ANXA1 CXCL2 MYADM CDKN1A CCL2 IER3 PIM1

Column: 41467_2024_52826_MOESM4_ESM.xlsx-S11-Unnamed_649
Genes (9): VIM IFITM3 GATM RASSF4 CST3 RAMP1 PSAT1 ZFP36 ID1

Column: 41467_2024_52826_MOESM4_ESM.xlsx-S11-Unnamed_652
Genes (5): ELOVL1 CLDND1 FAM107B S100A1 ANLN

Column: 41467_2024_52826_MOESM4_ESM.xlsx-S11-Unnamed_655
Genes (8): S100A9 C3 HOPX FABP5 MID1IP1 SLPI FASN NPC2

Column: 41467_2024_52826_MOESM4_ESM.xlsx-S11-Unnamed_656
Genes (5): LGALS3 SNX10 MXI1 LYST ASAH1

Column: 41467_2024_52826_MOESM4_ESM.xlsx-S11-Unnamed_657
Genes (9): S100A6 HMBS REXO2 TFRC CSF2RB TMEM14C PLIN2 MPC2 PRDX2

Column: 41467_2024_52826_MOESM4_ESM.xlsx-S11-Unnamed_658
Genes (12): LGALS1 LIMS1 FCER1G CCND3 TPM4 FERMT3 STOM BIN2 PKM VCL RAP1B PIM1

Column: 41467_2024_52826_MOESM4_ESM.xlsx-S11-Unnamed_659
Genes (15): CTSG MBOAT7 GLIPR1 FOS RAB32 MGST1 ELANE MS4A3 PRTN3 KLF6 CD44 PLAC8 HOPX MPO BST2

Column: 41467_2024_52826_MOESM4_ESM.xlsx-S11-Unnamed_661
Genes (5): PDZD8 ZEB2 NFE2 SOD2 PLIN2

Column: 41467_2024_52826_MOESM4_ESM.xlsx-S11-Unnamed_662
Genes (13): KLF4 EMP3 PLP2 RSL24D1 S100A6 ANXA1 ID1 FKBP5 GLUL LGALS1 CEBPB VCAN TGFBI

Column: 41467_2024_52826_MOESM4_ESM.xlsx-S11-Unnamed_664
Genes (14): RRBP1 PNISR EPRS1 NUCLEOLIN GOLGA4 EIF5B MLEC EIF3A PRRC2C MT-ND6 ATRX CEP350 LUC7L3 UBXN4

Column: 41467_2024_52826_MOESM4_ESM.xlsx-S11-Unnamed_667
Genes (6): GOLGA4 CLINT1 TRIP11 H1-2 GOLGB1 PHF3

Column: 41467_2024_52826_MOESM4_ESM.xlsx-S11-Unnamed_668
Genes (12): HERPUD1 GADD45B MCL1 ZFP36 JUN BTG2 CITED2 FOSB TRIB1 NFKBIA FOS RHOB

Column: 41467_2024_52826_MOESM4_ESM.xlsx-S11-Unnamed_670
Genes (13): SLC3A2 MAP1LC3B HERPUD1 GADD45B YARS1 ASNS DNAJB9 ATF4 PHGDH SHMT2 HSPA5 ARF4 XBP1

Column: 41467_2024_52826_MOESM4_ESM.xlsx-S11-Unnamed_671
Genes (9): LAPTM4A SPCS2 SLC3A2 MRPL13 PSMB6 PDIA3 MDH1 HSPA5 DPM1

Column: 41467_2024_52826_MOESM4_ESM.xlsx-S11-Unnamed_672
Genes (41): SLC35B1 MANF PDIA6 FKBP11 ERLEC1 PRDX4 KDELR2 LAPTM4A PDIA4 MYDGF ISG20 PPIB SEL1L OSTC HSPA5 SDF2L1 DNAJC3 SEC61G SLC3A2 PLPP5 DNAJB11 CCPG1 LMAN1 SEC63 PDIA3 CKAP4 ATF4 LMAN2 HERPUD1 RPN2 RRBP1 FKBP2 HSP90B1 DNAJB9 CRELD2 SRPRB HYOU1 TMED9 ARF4 MLEC CALR

Column: 41467_2024_52826_MOESM4_ESM.xlsx-S11-Unnamed_673
Genes (25): DDOST PDIA4 PRDX4 PDIA3 GRN ITM2B TMEM59 PIGT LAMP2 TM9SF2 GGH LMAN2 HSP90B1 EPCAM ATP6AP2 EPRS1 LGALS3BP SIL1 RPN2 LAPTM4A PPIB PDIA6 HSPA5 OS9 SLC3A2

Column: 41467_2024_52826_MOESM4_ESM.xlsx-S11-Unnamed_681
Genes (6): ODC1 EIF4EBP1 PPA1 NME1 SRM ATP5MC1

Column: 41467_2024_52826_MOESM4_ESM.xlsx-S11-Unnamed_682
Genes (12): NDUFB8 NME1 NDUFB2 OST4 NDUFA1 ATP5MF SEC61G ATP5MC1 COX17 NDUFC1 TMEM258 NDUFS5

Column: 41467_2024_52826_MOESM4_ESM.xlsx-S11-Unnamed_695
Genes (6): CD44 ITM2C GLIPR1 BST2 CD74 FOS

Column: 41467_2024_52826_MOESM4_ESM.xlsx-S11-Unnamed_696
Genes (10): IRF4 DERL3 DNAJB9 TNFRSF17 MAN1A2 CITED2 HERPUD1 JCHAIN CCPG1 PRDX4

Column: 41467_2024_52826_MOESM4_ESM.xlsx-S11-Unnamed_699
Genes (16): MLEC GLCCI1 UBXN4 EIF5B EIF3A GOLGA4 RRBP1 PDIA4 IRF4 ZBTB38 EPRS1 GOLGB1 FNDC3B AKAP9 MEF2C ZBTB20

Column: 41467_2024_52826_MOESM4_ESM.xlsx-S11-Unnamed_705
Genes (11): FKBP2 TMED9 CCPG1 PDIA6 HSP90B1 DNAJC3 SEC61G RRBP1 RPN2 MANF HERPUD1

Column: 41467_2024_52826_MOESM4_ESM.xlsx-S11-Unnamed_706
Genes (13): TMEM59 CTSA PSAP CTSL ATP6AP2 ITM2B SIL1 RPN2 OS9 DDOST GRN HSP90B1 PDIA6

Column: 41467_2024_52826_MOESM4_ESM.xlsx-S11-Unnamed_713
Genes (5): BST2 CD74 B2M PSMB9 PSMB8

Column: 41467_2024_52826_MOESM4_ESM.xlsx-S11-Unnamed_721
Genes (5): ITM2C CST3 PLTP RASSF4 RAMP1

Column: 41467_2024_52826_MOESM4_ESM.xlsx-S11-Unnamed_729
Genes (5): HES6 S100A6 REXO2 TMEM14C CSF2RB

Column: 41467_2024_52826_MOESM4_ESM.xlsx-S11-Unnamed_730
Genes (7): FYB1 LGALS1 FCER1G GSN TGFB1 RGS18 PPIF

Column: 41467_2024_52826_MOESM4_ESM.xlsx-S11-Unnamed_731
Genes (6): CD74 CD44 PLAC8 ITM2C SELL BST2

Column: 41467_2024_52826_MOESM4_ESM.xlsx-S11-Unnamed_741
Genes (12): MX1 STAT1 BST2 PARP14 IFIT1 CD74 PARP9 ISG20 IFIT2 IFI35 ISG15 IFIT3

Column: 41467_2024_52826_MOESM4_ESM.xlsx-S12-Unnamed_1; 41467_2024_52826_MOESM6_ESM.xlsx-Suppl_Fig_10A-geneA
Genes (111): PLXNB2 ALOX5 TGFB1 TNFSF11 VCAM1 MIF CCL3 CTLA4 CSF2 IGF1 FASLG FN1 ICAM2 CD200 SEMA7A VWF CCL8 CD55 CRLF2 PVR SELP CCL24 OSM CXCL9 CXCL16 FGFR1 PDGFB CD6 CADM1 SEMA4A CRTAM PLAUR IL1RN THBS1 CD177 CCL4 LTB COL14A1 PECAM1 SEMA6D ANXA1 ENTPD1 NRG1 COPA HGF CXCL10 LAMC1 CD72 INHBA PGF IL10 VEGFB RPS19 FCER2 IFNG TNFSF13B IL1B PROS1 LGALS9 YARS1 CD80 TNFSF9 IL15 F10 CDH1 VEGFA CD28 TNFSF12 ADGRL1 SPN CCL2 TNFSF4 CKLF APP ICAM1 SPP1 CAMP TNFSF10 SELL CCL27 C3 TNFSF8 SIRPA LIF COL27A1 F11R NAMPT PDCD1 THY1 GDF11 PTPRC IL36G VEGFC GRN TNF XCL1 CCL22 IL18 LTA FLT3LG PLD2 AXL EGFR TNFSF14 CD44 DLL1 JAG1 FAM3C GCG CSF1 EFNB1

Column: 41467_2024_52826_MOESM4_ESM.xlsx-S12-Unnamed_2; 41467_2024_52826_MOESM6_ESM.xlsx-Suppl_Fig_10A-geneB
Genes (107): PVR TNFRSF8 SELPLG NRP1 NETO2 FFAR2 CCR2 CD47 ADORA3 EGFR SORL1 FAS LRP6 CSF1R SORT1 FLT3 CXCR6 NRP2 CD22 IL15RA CCR5 PDCD1 TNFRSF1A DAG1 CXCR3 MET C5AR1 HBEGF TNFRSF13B KLRG1 PECAM1 CR2 XCR1 ALOX5AP PTPRK ITGAL LAMP1 ADORA2A FPR1 NRG1 CD274 CD74 CCR10 CD96 PLXNC1 FPR2 PDCD1LG2 TNFRSF13C NOTCH2 IGF1R CD80 CNR2 TNFRSF25 PLXND1 ICAM1 LRP1 TNFRSF4 P2RY6 CD200R1 LTBR TFRC CD86 CD46 TGFBR3 LSR PTGER4 ARF1 RIPK1 ALCAM MRC2 ADGRE5 SLC7A1 TNFRSF1B CD226 CCR1 PTPRS SEMA4C ICOS EPHB2 NOTCH3 CXCR1 CD34 DPP4 VSIR TNFRSF11A MRC1 ADGRG5 TNFRSF9 CD44 SEMA4D CD38 IDE CLEC2D HAVCR2 NCAM1 CD40 CADM1 ADORA2B MS4A4A SIRPA FLT1 AXL SIGLEC1 SLC1A5 NOTCH1 KDR ADRB2

Column: 41467_2024_52826_MOESM6_ESM.xlsx-Fig_6K-GO_0002444
Genes (30): STBD1 FES IDH1 CCL3 CYSTM1 CFP CD68 SYNGR1 CREG1 SLC11A1 GATA2 SNAP25 MS4A2 GRN ALDOA CPNE3 CHIT1 LAMP2 ALDOC DNASE1L1 PTPRJ SERPINB1 GM2A ACP3 GCA ATP6V0A1 SLC44A2 CMTM6 STXBP1 VAT1

Column: 41467_2024_52826_MOESM6_ESM.xlsx-Fig_6K-GO_0002761
Genes (11): CCL3 GATA2 TLR3 TGFB1 RB1 TESC IFNG FOS TJP2 TNF FES

Column: 41467_2024_52826_MOESM6_ESM.xlsx-Fig_6K-GO_0002763
Genes (7): TESC TNF RB1 FES TGFB1 FOS IFNG

Column: 41467_2024_52826_MOESM6_ESM.xlsx-Fig_6K-Consensus
Genes (58): TJP2 CCL3 FOS TESC CD109 FAS CREG1 CFP GM2A CYSTM1 STBD1 H4C4 EFNA2 ISG15 RB1 PTPRJ SNCA TLR3 GPR171 STXBP1 TNF ZNF385A VAT1 H3C10 GRN SNAP25 ALDOA IRF4 JAG1 IFNG CDKN2B DNASE1L1 CPNE3 SERPINB1 ALDOC CMTM6 H3C1 SLC11A1 ATP6V0A1 IDH1 ACTN1 HIF1A GATA2 FES AGO4 SLC44A2 TGFB1 CD68 PML GCA H4C2 CHIT1 MS4A2 H3C11 H3C3 LAMP2 IRF8 SYNGR1
